Paper: PMC12716561
Gene lists read by software from the paper's tables and supplementary files (Rummagene). Names were converted to human gene symbols, whatever the organism studied; row order is not kept.

Column: bmjno-7-2.nxml-Table_2-Gene_symbol
Genes (21): FOLH1, KLRD1, PCDH1, TGOLN2, GART, TFF2, CD160, SUSD5, PAEP, CDH15, LAMP3, ADA, CKAP4, RPGR, MERTK, BSG, IL3RA, MYL11, BST1, NEFL, IL18R1

Column: bmjno-7-2-s002.pdf-0-Unnamed_0; bmjno-7-2-s003.pdf-0-Unnamed_0; bmjno-7-2-s004.pdf-0-Unnamed_0; bmjno-7-2-s005.pdf-0-Unnamed_0
Genes (51): NCLN, MYOM3, RPGR, KYNU, TFF2, IL18R1, PCDH1, SUSD5, TMPRSS5, PADI2, GART, NOS1, RLN2, FOLH1, CD36, FGF16, KLRF1, NEFL, MKI67, BSG, GLI2, TGOLN2, MYOM1, IL3RA, IDI2, RALB, B2M, MYL11, CEBPA, BST1, LTO1, CTNNA1, ADA, KLRD1, CD160, LAYN, ART5, SULT2A1, PAEP, PHOSPHO1, OTOA, CKAP4, ZBP1, LAMP3, C1QTNF5, GLA, CDH15, TEX101, CXCL14, ACVRL1, MERTK

Column: bmjno-7-2-s008.pdf-0-Unnamed_0
Genes (54): RPGR, FGF12, CXCL14, SCARA5, CCN5, MERTK, ATRN, RLN1, C5, TGOLN2, SMPDL3A, FCRL3, SUSD2, MYL11, PAEP, ANGPTL4, RNASE4, IL6, WNT9A, VEGFA, GBA1, ORM1, AFM, IGFBP4, AMN, APOL1, RLN2, KLRD1, BTD, SLIT2, VSIG4, DSCAM, PRKCQ, TNFSF9, AHSG, CDH15, CSF3, ADAMTS1, BABAM1, SFRP1, IL15, ACVRL1, LAMP3, LY75, PROS1, CRIP2, SERPINF1, INHBB, IL1R1, GART, KLHL41, NOS1, SERPING1, KLKB1

Column: bmjno-7-2-s009.pdf-0-Unnamed_0
Genes (51): CDSN, RNF168, MILR1, CLEC7A, SULT2A1, IL3RA, TTF2, CIT, KRT19, ST8SIA1, ST13, KLRC1, PINLYP, APOB, GGT1, LGALS3BP, NEFL, FCRL3, MAPT, CDH15, TERF1, LAMP3, FGF19, FABP9, LAP3, SERPINA4, FKBP7, CHAD, FST, JCHAIN, IL34, SIGLEC5, COL5A1, BSG, FGL1, KIRREL1, FGF20, BATF, STC1, ATXN10, CKAP4, IL13RA2, HAVCR2, CSH1, SH2D1A, CACNA1C, CD300C, ATXN2, APOA2, PADI2, SLAMF1

Column: bmjno-7-2-s012.xlsx-Sheet1-Proteins_with_more_than_30_cases_below_LOD
Genes (178): CNTF, CCNE1, PRKCQ, TSPAN7, HSP90B1, SIRT5, CASP1, CCDC28A, WASL, DCC, FGF12, PIKFYVE, IL15RA, RAB3GAP1, RANBP2, TPBGL, SOX9, ARNT, IL24, REPS1, CLIC5, APP, GLI2, STX5, CD164L2, KDM3A, NOS3, CD36, LRP2BP, CBLN1, SOX2, ZNF174, NDUFA5, LRIG3, AMFR, KRT8, SHH, PAFAH1B3, BHLHE40, IL33, ACTN4, MDH1, FZD10, HNF1A, AGBL2, CEBPA, ABO, KCNIP4, ARID3A, IL20RB, GID8, CRTAP, DDX39A, PRKAG3, INSL3, BABAM1, IGDCC3, LRFN2, ATXN2L, NCLN, NGF, RICTOR, IL21R, CHP1, CACNA1C, UPK3A, NRXN3, MTHFD2, PNPT1, RGS8, LELP1, BLOC1S2, CSNK2A1, CACNB1, IL20, HDAC8, SORBS1, PNMA2, LTO1, PREB, CSH1, HIF1A, GART, ANXA1, GBP4, OSBPL2, PFDN6, POLR2A, AFAP1, SCN3A, SPRED2, PFDN2, IL5, CASC3, NRTN, DAND5, SAG, BCAT2, IDI2, TPSG1, SCN3B, TP73, CXCL14, DEFB118, SSB, TFAP2A, DDX53, CDAN1, ECSCR, CLSPN, TST, GAD2, LRTM1, RASA1, AP2B1, AMIGO1, FRMD7, AKR1B10, ARSA, SLC1A4, XRCC4, RNF31, METAP1, IL12RB2, PSMD1, MAP1LC3A, CSNK1D, YY1, NME1, NXPH1, GPR101, RNF168, GLP1R, HDAC9, NAPRT, CNTNAP4, PTPN9, RAP1A, ARTN, GNGT1, RRP15, LMOD2, IL1A, IL4, ESR1, NLGN2, MRPL58, NGRN, RPA2, PSMD5, IL36A, CEP164, COPE, DGKZ, CA8, IVD, FGF20, EIF5A, NARS1, MRPL46, PLCB1, FGF6, NEDD9, MAPT, TJP3, CHLSN, ATP5PO, MRPS16, NFATC3, RAC3, TBR1, GIPR, IL1B, SIRT1, KRT14, IL31, RAB6B, MRPL28
